Paper: PMC10771670
Source: Rummagene, which extracts columns of genes from supplementary tables. Genes are given as human symbols even where the study used another organism, and not in the table's order.

Column: 12933_2023_2102_MOESM2_ESM.xlsx-Table_S12-Table_S12_Difference_in_transcription_levels_after_PA_treatment_P_0_05
Caption: monitor and correct the stability and repeatability of the instrument (Additional file 1: Figure S**2**)  Additional file 2: Table S1. The ionization modes and ion pairs of the metabolites. Table S2. The ionization modes and ion pairs of the lipid species. Table S3. Clinical baseline data of patients in the validation cohort. Table S4. One factor logistic regression of diabetes in the discovery cohort. Table S5. One factor logistic regression of diabetes in the validation cohort. Table S6. Multivariate logistic regression of diabetes in the discovery cohort. Table S7. Multivariate logistic regression of diabetes in the validation cohort. Table S8. Multivariate logistic results of candidate characteristic metabolites in two cohort. Table S9. Multivariate logistic results of characteristic metabolites in two cohorts. Table S10. Relationship between plasma glucose and metabolites associated with diabetes. Table S11. Relationship between plasma HbA1c and metabolites associated with diabetes. Table S12. Difference in transcription levels after PA treatment (P<0.05). Table S13. Difference in transcription levels after L-PA treatment (P<0.05). Table S14. KEGG pathway analysis of DEGs in NC vs. PA. Table S15. KEGG pathway analysis of DEGs in NC vs. L-PA. Table S16. Feature inclusion frequency using LASSO based feature selection for death prediction. Table S17. Model performance measures (95% CIs) for death prediction
Genes (831): ABCA13 ABCA2 ABCA7 ABCD1 ABHD14A ABHD17B ABHD4 ACAD10 ACAD9 ACBD5 ACCS ACTB ADAM10 ADAMTS16 ADAMTSL4 ADAP2 ADGRA2 ADGRB2 ADI1 AGFG2 AGRN AKAP12 AKIRIN1 AKNAD1 AKR1B1 AKR1C1 AKR1C2 AKR1C3 AKT1 ALDH16A1 ALDH3B1 ALDH6A1 ALKBH7 ALPG AMN1 AMOTL1 AMOTL2 ANAPC11 ANAPC16 ANKRD12 ANKRD50 ANO2 ANO6 ANO7 AP1B1 AP2A1 APC APOBEC3B APOBEC3D ARAP2 ARHGAP12 ARHGAP18 ARHGAP31 ARHGDIA ARHGEF17 ARHGEF35 ARID5B ARL2 ARRB1 ARRB2 ARRDC1 ASS1 ATE1 ATG2A ATP11C ATP13A2 ATP1B1 ATP5MF-PTCD1 ATP6V1A ATPAF2 AVPI1 B4GALT2 BACC1 BBC3 BBS1 BCAM BEND6 BFSP1 BIRC3 BKGD BLZF1 BOLA2B BORCS6 BPNT1 BRCA2 BTBD2 C14orf132 C1D C1QL1 C1orf198 C2orf66 C3orf38 C4A CA5B CACFD1 CADM4 CALML4 CARD10 CARMIL1 CAV1 CBS CBX2 CCDC106 CCDC47 CCDC71 CCL2 CCL26 CD99L2 CDC42EP3 CDC50A CDCA3 CDK19 CDK2AP2 CDKN2A CDT1 CEBPA CELF2 CELSR2 CEP19 CEP350 CERCAM CFD CHIC1 CHMP1B CHST2 CHTF18 CISD1 CITED2 CITED4 CKB CLDN7 CLIC3 CLK2 CLN6 CMBL CMTM6 CNKSR1 CNKSR3 CNTNAP1 CNTNAP3C COA6 COL18A1 COL25A1 COL4A2 COL5A1 COL9A2 COL9A3 COPE COQ8B COQ9 CORO1B CPEB2 CPLANE1 CPT2 CPZ CRAT CREBZF CRIP2 CROCC CRTC3 CUL5 CWC22 CXCL16 CXCR4 CYB5R3 CYB5R4 CYBC1 CYP27C1 CYP3A5 CYP3A7 CYTH1 DAGLA DAGLB DAPK1 DBI DDN DDX49 DECR2 DEGS1 DELE1 DENR DGKH DGKI DIS3 DMAC2L DNAJA1 DNPH1 DOCK11 DOHH DOK4 DOT1L DPP7 DPP8 DRAM1 DUSP11 DYNC1LI1 DYNC2I2 DYNLL2 E2F6 ECH1 ECI1 EDNRB EEA1 EFHD1 EFHD2 EFNA1 EHF EIF4EBP1 ELK4 ELL2 EML3 ENKD1 EPHX1 EPPK1 EPS8L2 ERBB2 ERCC2 ERCC6 ERCC6L ERMP1 ERV3-1 ESCO1 ESCO2 EXOSC6 F8A1 FADS3 FAH FAHD2B FAM107B FAM117B FAM133B FAM156A FAM156B FAM20C FAM8A1 FANCG FASTK FASTKD1 FBF1 FBN2 FBXO2 FBXO27 FBXO30 FBXO33 FBXW5 FGFBP1 FGFR3 FGFRL1 FIBCD1 FICD FIGN FKBP10 FKBP14 FLAD1 FLNA FLOT2 FLYWCH2 FMNL1 FOXN1 FOXP4 FPGS FRMD3 FRMD6 G6PD GAA GABRA1 GAMT GBP2 GCLM GCNT2 GDAP2 GFER GLB1L2 GLI1 GLI2 GLP2R GLS GLTP GMCL1 GNAI2 GNE GNPTAB GOLGA8O GOLGA8R GPAA1 GPATCH11 GPC1 GPR153 GPS1 GPSM1 GRB14 GRK6 GRN GSDME GSPT1 GSTP1 GUK1 GYS1 H2AC6 H2BC12 H2BC17 H4C8 HAGHL HDAC10 HDAC5 HDAC6 HECTD1 HECW1 HELB HELZ2 HES4 HGH1 HGS HIBADH HIC1 HID1 HIF1A HIP1R HIPK2 HK1 HLA-B HMG20B HNRNPA2B1 HPD HPS1 HSD17B11 HSPB1 HSPE1-MOB4 HSPG2 HSPH1 HTRA3 HYAL1 HYCC2 IDH2 IER3 IER5L IFI30 IFI6 IFITM1 IFITM2 IFITM3 IFNAR1 IGFBP3 IKBIP IL17RA IL17RC IL18 IL32 IL34 IMPDH2 INF2 INPP5E INSR INTS1 INTS13 IQGAP3 IQSEC1 ISOC2 ITGA6 ITGAV ITGB8 ITPR3 ITPRIPL2 IZUMO4 JAK2 JUND KATNB1 KCND3 KCNQ1 KIAA1586 KIF20A KIF26A KLF7 KLHDC3 KLRG1 KNL1 KRAS KREMEN2 KRT80 LAMA5 LAMC3 LCOR LEMD3 LGALS3 LGALS3BP LHFPL2 LIG1 LIMS2 LIN7C LIPA LLGL2 LMAN1 LMBRD1 LMF2 LMNA LMO1 LNPEP LOC102724428 LOC112694756 LONP1 LRP1 LRP3 LRP5 LRRC10B LRRK2 LRRN2 LSM4 LTBP4 LURAP1L LY6E LYAR LYSMD3 MAGEB17 MAL2 MALT1 MAMDC4 MAMLD1 MAN2B1 MAN2B2 MAN2C1 MANBA MAP1A MAPK3 MAPK4 MBNL2 MDM2 MECR MED4 MEF2D MEGF8 METRN METTL26 MFAP3L MFSD1 MGAT5B MID2 MIER3 MKLN1 MKNK2 MLXIPL MMD MMP24 MN1 MNT MOB1B MORC3 MOSPD3 MOV10 MPP7 MPZL2 MROH1 MROH6 MRPL19 MRPL50 MRPS5 MRPS6 MS4A14 MSH5 MSX1 MTFR1 MTUS2 MUC5AC MVP MYADM MYBL2 MYH14 MYH15 MYLK3 MYO1C MYRF MYZAP NAA16 NAA25 NADSYN1 NAGA NANS NAPRT NCEH1 NCOA3 NDUFA11 NDUFAF3 NDUFV1 NECTIN2 NEK10 NFAT5 NFKBIA NIPAL3 NLK NME4 NOC4L NOTCH1 NPC1L1 NPR1 NRG1 NRM NSMF NSUN5 NTN4 NUDCD2 NUP210 NUP62 NXPE3 OAZ2 OBSL1 OPLAH OSBPL11 OSBPL5 OSBPL7 OSTC OTULIN PAN2 PAPLN PAQR5 PARP10 PARP12 PBK PCBD1 PCDH1 PCDHGA9 PCK2 PCSK9 PDCL PDE4DIP PDE7A PDGFB PDZD4 PEAR1 PEPD PERM1 PEX10 PEX13 PFAS PFDN4 PFKL PGLS PHAX PHB2 PHETA1 PHGDH PHLDA2 PIANP PIGQ PIGS PIGT PIGX PIK3R3 PITPNM1 PITX1 PKD1 PKMYT1 PKN3 PLA2G4A PLCD3 PLCXD3 PLD2 PLD3 PLK2 PLP2 PLXNA3 PLXNB2 PNPLA2 PNPLA4 PNRC1 PODXL2 POLD2 POLM POLR2E POLR2K POLR3F PPDPF PPEF1 PPOX PPP1R13L PPP1R35 PRDM1 PRDM2 PREX1 PRH2 PRKAA2 PRKAG1 PRKAR1A PRORP PROSER2 PRPF31 PRPF40B PSD3 PSD4 PSG2 PSG4 PSMC6 PTBP3 PTGDS PTGES PTGES2 PTGS1 PTGS2 PTPRF PTRH1 PUSL1 PXDC1 PYCR2 PYROXD2 QARS1 R3HDM4 RAB17 RAB29 RAB3IP RAB42 RABGGTA RAI1 RALGPS2 RAPH1 RASA3 RASSF1 RASSF5 RASSF8 RBBP5 RBM28 RBM41 RBM48 REC8 REEP6 RELB RESF1 RGPD5 RGS14 RGS17 RHBDL2 RHOBTB1 RHOT2 RICTOR RIN1 RNF122 RNF14 RNF149 RNF31 RNH1 RNPEPL1 ROGDI ROR1 RPAP3 RPL18A RPL8 RPN2 RPS15 RRAS RSBN1 RTL10 RTL8C RTN4RL2 S100A4 SAMD11 SAPCD2 SASS6 SBF1 SBNO2 SCAF1 SCARA3 SDCBP SDK1 SEC61G SELENON SEMA3B SEMA3D SEMA7A SENP5 SEPTIN5 SERINC1 SGSM3 SH3GLB2 SH3TC1 SHARPIN SIDT2 SIM2 SIPA1 SIX5 SKIL SLC12A7 SLC20A1 SLC25A1 SLC25A11 SLC26A2 SLC2A6 SLC2A8 SLC36A4 SLC38A2 SLC43A1 SLC43A2 SLC44A2 SLC52A3 SLC5A3 SLC66A2 SLC6A12 SLC7A5 SLCO1B3 SLCO4A1 SLF2 SLX1B SMARCA1 SMARCA4 SMARCD3 SMYD4 SNTB2 SNX27 SOBP SORBS3 SORCS2 SOX12 SP4 SPATA20 SPTBN4 SREBF1 SRM SRPRB SSH3 SSTR1 SSTR5 STK17B STX6 STXBP4 SUV39H2 SYN3 SYTL2 TACC1 TAF10 TANGO6 TAOK3 TAS2R31 TBC1D16 TBCD TBX1 TCEA2 TCIRG1 TDP2 TEDC2 TERT TFPI2 TFRC THBS3 TICAM2 TIGAR TIMP3 TJAP1 TLE1 TLN1 TLR4 TMCO4 TMEM132A TMEM259 TMEM54 TMEM65 TMEM94 TMF1 TMOD1 TMOD3 TMSB4X TMTC1 TNFAIP3 TNFRSF10A TNFRSF11B TNFRSF6B TNFSF15 TNS2 TOGARAM2 TOR1AIP2 TP53INP2 TPRA1 TRIM23 TRIM5 TRPM4 TSC22D3 TSPAN13 TSPAN4 TTC33 TUBB3 TULP1 TWIST2 TYK2 TYW5 UAP1L1 UBE2C UCP2 UGDH UNC13D UPK3B USO1 VARS1 VASN VAT1 VCPKMT VPS13A VPS13C VPS28 VPS33B VTN VWA5A VWA7 WBP1 WDFY3 WDR41 WDR90 XYLT2 YES1 YIPF4 YOD1 YPEL5 ZBTB11 ZBTB14 ZBTB20 ZBTB21 ZBTB38 ZC3H12A ZC3H3 ZCRB1 ZDHHC20 ZMIZ2 ZNF106 ZNF181 ZNF284 ZNF292 ZNF362 ZNF37A ZNF469 ZNF526 ZNF579 ZNF644 ZNF672 ZNF770 ZNF791 ZNG1F ZP3

Column: 12933_2023_2102_MOESM2_ESM.xlsx-Table_S12-Unnamed_6
Genes (843): ABCA13 ABCA2 ABCA7 ABCD1 ABHD14A ABHD17B ABHD4 ACAD10 ACAD9 ACBD5 ACCS ACTB ADAM10 ADAMTS16 ADAMTSL4 ADAP2 ADGRA2 ADGRB2 ADI1 AGFG2 AGRN AHR AKAP12 AKIRIN1 AKNAD1 AKR1B1 AKR1C1 AKR1C2 AKR1C3 AKT1 ALDH16A1 ALDH3B1 ALDH6A1 ALKBH7 ALPG AMN1 AMOTL1 AMOTL2 ANAPC11 ANAPC16 ANKRD12 ANKRD50 ANO2 ANO6 ANO7 AP1B1 AP2A1 APC APOBEC3B APOBEC3D ARAP2 ARHGAP12 ARHGAP18 ARHGAP31 ARHGDIA ARHGEF17 ARHGEF35 ARID5B ARL2 ARRB1 ARRB2 ARRDC1 ASS1 ATE1 ATG2A ATP11C ATP13A2 ATP1B1 ATP5MF-PTCD1 ATP6V1A ATPAF2 AVPI1 B4GALT2 BACC1 BBC3 BBS1 BCAM BEND6 BFSP1 BIRC3 BKGD BLZF1 BOLA2B BORCS6 BORCS8-MEF2B BPNT1 BRCA2 BTBD2 C14orf132 C1D C1QL1 C1orf198 C2orf66 C3orf38 C4A CA5B CACFD1 CADM4 CALML4 CARD10 CARMIL1 CAV1 CBS CBX2 CCDC106 CCDC47 CCDC71 CCL2 CCL26 CCND2 CD59 CD99L2 CDC42EP3 CDC50A CDCA3 CDK19 CDK2AP2 CDKN2A CDT1 CEBPA CELF2 CELSR2 CEP19 CEP350 CERCAM CFD CHD4 CHIC1 CHMP1B CHST2 CHTF18 CISD1 CITED2 CITED4 CKB CLDN7 CLIC3 CLK2 CLN6 CMBL CMTM6 CNKSR1 CNKSR3 CNTNAP1 CNTNAP3C COA6 COL18A1 COL25A1 COL4A2 COL5A1 COL9A2 COL9A3 COPE COQ8B COQ9 CORO1B CPEB2 CPLANE1 CPT2 CPZ CRAT CREBZF CRIP2 CROCC CRTC3 CUL5 CUZD1 CWC22 CXCL16 CXCR4 CYB5R3 CYB5R4 CYBC1 CYP27C1 CYP3A5 CYP3A7 CYTH1 DAGLA DAGLB DAPK1 DBI DDN DDX49 DECR2 DEGS1 DELE1 DENR DGKH DGKI DIS3 DMAC2L DNAJA1 DNPH1 DOCK11 DOHH DOK4 DOT1L DPP7 DPP8 DRAM1 DUSP11 DYNC1LI1 DYNC2I2 DYNLL2 E2F6 ECH1 ECI1 EDNRB EEA1 EEF1AKMT3 EFHD1 EFHD2 EFNA1 EHF EIF4EBP1 ELK4 ELL2 EML3 ENKD1 EPHX1 EPPK1 EPS8L2 ERBB2 ERCC2 ERCC6 ERCC6L ERMP1 ERV3-1 ESCO1 ESCO2 EXOSC6 F8A1 FADS3 FAH FAHD2B FAM107B FAM117B FAM133B FAM156A FAM156B FAM20C FAM8A1 FANCG FASTK FASTKD1 FBF1 FBN2 FBXO2 FBXO27 FBXO30 FBXO33 FBXW5 FGFBP1 FGFR3 FGFRL1 FIBCD1 FICD FIGN FKBP10 FKBP14 FLAD1 FLNA FLOT2 FLYWCH2 FMNL1 FOXN1 FOXP4 FPGS FRMD3 FRMD6 G6PD GAA GABRA1 GAMT GBP2 GCLM GCNT2 GDAP2 GFER GLB1L2 GLI1 GLI2 GLP2R GLS GLTP GMCL1 GNAI2 GNE GNPTAB GOLGA8O GOLGA8R GPAA1 GPATCH11 GPC1 GPR153 GPS1 GPSM1 GRB14 GRK6 GRN GSDME GSPT1 GSTP1 GUK1 GYS1 H2AC6 H2BC12 H2BC17 H4C8 HAGHL HDAC10 HDAC5 HDAC6 HECTD1 HECW1 HELB HELZ2 HES4 HGH1 HGS HIBADH HIC1 HID1 HIF1A HIP1R HIPK2 HK1 HLA-B HMG20B HNRNPA2B1 HPD HPS1 HSD17B11 HSPB1 HSPE1-MOB4 HSPG2 HSPH1 HTRA3 HYAL1 HYCC2 IDH2 IER3 IER5L IFI30 IFI6 IFITM1 IFITM2 IFITM3 IFNAR1 IGFBP3 IKBIP IL17RA IL17RC IL18 IL32 IL34 IMPDH2 INF2 INPP5E INSR INTS1 INTS13 IQGAP3 IQSEC1 ISOC2 ITGA6 ITGAV ITGB8 ITPR3 ITPRIPL2 IZUMO4 JAK2 JUND KATNB1 KCND3 KCNQ1 KIAA1586 KIF20A KIF26A KLF7 KLHDC3 KLRG1 KNL1 KRAS KREMEN2 KRT80 LAMA5 LAMC3 LCN6 LCOR LEMD3 LGALS3 LGALS3BP LHFPL2 LIG1 LIMS2 LIN7C LIPA LLGL2 LMAN1 LMBRD1 LMF2 LMNA LMO1 LNPEP LONP1 LRP1 LRP3 LRP5 LRRC10B LRRK2 LRRN2 LSM4 LTBP4 LURAP1L LY6E LYAR LYSMD3 MAGEB17 MAL2 MALT1 MAMDC4 MAMLD1 MAN2B1 MAN2B2 MAN2C1 MANBA MAP1A MAPK3 MAPK4 MBNL2 MDM2 MECR MED4 MEF2B MEF2D MEGF8 METRN METTL26 MFAP3L MFSD1 MGAT5B MID2 MIER3 MKLN1 MKNK2 MLXIPL MMD MMP24 MN1 MNT MOB1B MORC3 MOSPD3 MOV10 MPP7 MPZL2 MROH1 MROH6 MRPL19 MRPL50 MRPS5 MRPS6 MS4A14 MSH5 MSX1 MTFR1 MTUS2 MUC5AC MUTYH MVP MYADM MYBL2 MYH14 MYH15 MYLK3 MYO1C MYRF MYZAP NAA16 NAA25 NADSYN1 NAGA NANS NAPRT NCEH1 NCOA3 NDUFA11 NDUFAF3 NDUFV1 NECTIN2 NEK10 NFAT5 NFKBIA NIPAL3 NLK NME4 NOC4L NOTCH1 NPC1L1 NPIPB3 NPR1 NRG1 NRM NSMF NSUN5 NTN4 NUDCD2 NUP210 NUP62 NXPE3 OAZ2 OBSL1 OPLAH OSBPL11 OSBPL5 OSBPL7 OSTC OTULIN PAN2 PAPLN PAQR5 PARP10 PARP12 PBK PCBD1 PCDH1 PCDHGA9 PCK2 PCSK9 PDCL PDE4DIP PDE7A PDGFB PDZD4 PEAR1 PEPD PERM1 PEX10 PEX13 PFAS PFDN4 PFKL PGLS PHAX PHB2 PHETA1 PHGDH PHLDA2 PIANP PIGQ PIGS PIGT PIGX PIK3R3 PITPNM1 PITX1 PKD1 PKMYT1 PKN3 PLA2G4A PLCD3 PLCXD3 PLD2 PLD3 PLK2 PLP2 PLXNA3 PLXNB2 PNPLA2 PNPLA4 PNRC1 PODXL2 POLD2 POLM POLR2E POLR2J2 POLR2K POLR3F PPDPF PPEF1 PPOX PPP1R13L PPP1R35 PRDM1 PRDM2 PREX1 PRH2 PRKAA2 PRKAG1 PRKAR1A PRORP PROSER2 PRPF31 PRPF40B PSD3 PSD4 PSG2 PSG4 PSMA2 PSMC6 PTBP3 PTGDS PTGES PTGES2 PTGS1 PTGS2 PTPRF PTRH1 PUSL1 PXDC1 PYCR2 PYROXD2 QARS1 R3HDM2 R3HDM4 RAB17 RAB29 RAB3IP RAB42 RABGGTA RAI1 RALGPS2 RAPH1 RASA3 RASSF1 RASSF5 RASSF8 RBBP5 RBM28 RBM41 RBM48 REC8 REEP6 RELB RESF1 RGPD5 RGS14 RGS17 RHBDL2 RHOBTB1 RHOT2 RICTOR RIN1 RNF122 RNF14 RNF149 RNF31 RNH1 RNPEPL1 ROGDI ROR1 RPAP3 RPL18A RPL8 RPN2 RPS15 RRAS RSBN1 RTL10 RTL8C RTN4RL2 S100A4 SAMD11 SAPCD2 SASS6 SBF1 SBNO2 SCAF1 SCARA3 SDCBP SDK1 SEC61G SEMA3B SEMA3D SEMA7A SENP5 SEPTIN5 SERINC1 SGSM3 SH3GLB2 SH3TC1 SHARPIN SIDT2 SIM2 SIPA1 SIX5 SKIL SLC12A7 SLC20A1 SLC25A1 SLC25A11 SLC26A2 SLC2A6 SLC2A8 SLC36A4 SLC38A2 SLC43A1 SLC43A2 SLC44A2 SLC52A3 SLC5A3 SLC66A2 SLC6A12 SLC7A5 SLCO1B3 SLCO4A1 SLF2 SLX1B SMARCA1 SMARCA4 SMARCD3 SMYD4 SNTB2 SNX27 SOBP SORBS3 SORCS2 SOX12 SP4 SPATA20 SPTBN4 SREBF1 SRM SRPRB SSH3 SSTR1 SSTR5 STK17B STX6 STXBP4 SUV39H2 SYN3 SYTL2 TACC1 TAF10 TANGO6 TAOK3 TAS2R31 TBC1D16 TBCD TBX1 TCEA2 TCIRG1 TDP2 TEDC2 TERT TFPI2 TFRC THBS3 TICAM2 TIGAR TIMP3 TJAP1 TLE1 TLN1 TLR4 TMCO4 TMEM132A TMEM259 TMEM54 TMEM65 TMEM94 TMF1 TMOD1 TMOD3 TMSB4X TMTC1 TNFAIP3 TNFRSF10A TNFRSF11B TNFRSF6B TNFSF15 TNS2 TOGARAM2 TOR1AIP2 TP53INP2 TPRA1 TRIM23 TRIM5 TRPM4 TSC22D3 TSPAN13 TSPAN4 TTC33 TUBB3 TULP1 TWIST2 TYK2 TYW5 UAP1L1 UBE2C UCP2 UGDH UNC13D UPK3B UPK3BL1 USO1 VARS1 VASN VAT1 VCPKMT VPS13A VPS13C VPS28 VPS33B VTN VWA5A VWA7 WBP1 WDFY3 WDR41 WDR90 XYLT2 YES1 YIPF4 YOD1 YPEL5 ZBTB11 ZBTB14 ZBTB20 ZBTB21 ZBTB38 ZC3H12A ZC3H3 ZCRB1 ZDHHC20 ZMIZ2 ZNF106 ZNF181 ZNF284 ZNF292 ZNF362 ZNF37A ZNF469 ZNF526 ZNF579 ZNF644 ZNF672 ZNF770 ZNF791 ZNG1F ZP3

Column: 12933_2023_2102_MOESM2_ESM.xlsx-Table_S13-Table_S13_Difference_in_transcription_levels_after_L-PA_treatment_P_0_05
Genes (593): AAK1 ABCA13 ABCA4 ABCF2 ABCG1 ABHD17B ABL2 ACAD9 ACSS2 ADAT3 AFF4 AGFG2 AGO3 AKAP12 AKIRIN1 AKNAD1 AKR1B1 AKR1C1 AKT1 ALDH16A1 ALDH3B1 ALDH6A1 ALKBH7 AMOTL1 AMPD2 ANKRD12 ANKRD50 ANO6 APC APOBEC3B ARHGAP18 ARHGAP31 ARHGAP6 ARID5B ARRB1 ASNS ATAD3B ATG4B ATP11C ATP1A1 ATP6V1A ATPAF1 AXDND1 BCAP29 BCL6 BIRC3 BIRC6 BMPR2 BORA BST2 C11orf86 C17orf58 C1orf198 CA5B CABLES1 CASTOR2 CAV1 CBL CBS CCDC34 CCL2 CCL26 CCP110 CDC42BPA CDC42EP3 CDC50A CDC7 CDCA7L CDK19 CDK5RAP3 CDKN3 CDR2L CEBPA CEP19 CEP350 CFAP263 CFAP96 CHD9 CHEK2 CHML CHPF2 CHRD CHST2 CHTF8 CITED2 CITED4 CLDN1 CLDN20 CLDN4 CLPB CNNM3 CNNM4 COL25A1 COPZ1 CPEB2 CPT2 CREBBP CREG1 CRKL CSRP2 CSTF3 CTSC CTSD CTTNBP2NL CYB5R3 CYSTM1 CYTH1 DAPK1 DARS2 DBNDD2 DDX47 DDX50 DECR2 DEGS1 DEPDC1 DEPDC7 DICER1 DIXDC1 DNAI4 DNAJC25-GNG10 DNAJC6 DNAJC7 DNPH1 DOCK11 DOK1 DPH5 DPM2 DPP8 DPYSL2 DRAM1 DRC2 DRGX DSE DTD1 DUSP9 DYRK3 E2F3 EAPP ECI1 EDNRA EDNRB EEF1D EEF1G EEIG1 EIF3CL EIF3D EIF3E EIF3L EIF4B ELK4 ELL2 ELP2 EML3 EPHA2 EPHX1 EPS8L2 ERCC6L ESD ETV5 EVA1B FADS3 FAM107B FAM13C FAM149B1 FAM156A FAM167B FAM89B FAM8A1 FBXO27 FBXO33 FBXW5 FGF2 FGFBP1 FIGN FLVCR2 FRG2C FRMD3 FSAF1 FURIN GALNT4 GALNTL6 GAREM1 GCNT2 GJB3 GLS GNE GNPTAB GPAA1 GPER1 GPHN GPHRB GPSM1 GRAMD1B GSDME GSPT1 GSTP1 GXYLT2 H2BC12 H2BC17 H3C4 HAUS4 HBE1 HDAC5 HEATR5A HECTD1 HELB HELZ2 HERPUD1 HIBADH HIC1 HIC2 HID1 HIF1A HIP1 HIPK1 HIPK2 HIVEP2 HK1 HMG20B HMGB2 HMGCL HMGXB3 HMGXB4 HMMR HMX3 HNRNPA1 HPD HSP90B1 HSPB1 HSPH1 IDH2 IER3 IER5 IFI30 IFI6 IFITM1 IFITM2 IFITM3 IFNAR1 IGBP1 IKZF5 IMPACT IMPDH2 INMT IQANK1 ITGA1 ITGA6 ITGAV ITGB5 ITGB8 ITPKB ITPRIPL2 IZUMO4 JUP KCNE2 KCNF1 KIAA1217 KIAA1549 KIAA1586 KIAA1958 KIF20A KLF16 KLF5 KLHL9 KLLN KLRG1 KMT2A KMT2C KMT2D KNTC1 LAS1L LCOR LDAF1 LGALS3 LGALS3BP LGR6 LHFPL2 LIMS1 LIN7C LLGL1 LOC112694756 LOC114841035 LONP1 LONRF1 LRP12 LRRC24 LRRC61 LURAP1L LYPD6 LYRM9 MACROD1 MAGEB17 MAGED2 MAL2 MALL MALT1 MAP2 MAP3K10 MAP4K1 MBD6 MBNL2 MDFIC MDM2 MFHAS1 MGLL MID2 MINDY2 MKLN1 MNMIP1 MON1A MORC3 MPP7 MRPS16 MRPS6 MRRF MSH5 MT1E MTIF2 MTMR2 MTUS2 MXD1 MYOT MYRF MYZAP NAA16 NABP1 NACA NANOS1 NANS NBPF20 NCAM1 NCEH1 NCOA3 NDUFC2-KCTD14 NDUFV1 NECTIN1 NF2 NFAT5 NFKBIA NFYA NIBAN1 NOL9 NOP53 NOTCH3 NPAS2 NR2C2 NRBP2 NRM NRP2 NRXN3 NSA2 NSMF NSUN5 NTN4 OLR1 ONECUT2 OSBPL5 OSGEPL1 OTULIN PALS1 PANK3 PAQR5 PARP8 PCDH1 PCDHB3 PCK2 PCYOX1 PDCL PDE4DIP PERM1 PFKFB2 PFKL PGAP1 PHB2 PHGDH PHYH PIK3R3 PKIB PLA2R1 PLAGL2 PLD1 PLPP3 PMAIP1 PNPLA4 POC1B-GALNT4 POLD2 POLG POLR3GL POMK PPDPF PRDM1 PRH2 PRIM1 PRKAA2 PRKAG1 PROSER2 PRRG4 PRTFDC1 PRXL2A PSCA PSD4 PSG4 PSG5 PSME3IP1 PTBP3 PTEN PTGES PTGS2 PTPRB QARS1 RAB17 RAB29 RAD18 RAPH1 RARRES1 RASA3 RASSF5 RBM15 RBM48 RC3H1 RELB RGS2 RGS3 RHOBTB1 RNF169 RNF24 RPL10A RPL12 RPL13 RPL13A RPL19 RPL3 RPL4 RPL5 RPL6 RPL8 RPLP0 RPN2 RPS10 RPS6 RRAS SAMD8 SAPCD1 SDCBP SEC14L1 SERINC2 SERINC5 SFT2D2 SGSM3 SH3RF3 SHROOM3 SIDT2 SIM2 SKAP2 SKIDA1 SKIL SLC16A7 SLC20A1 SLC25A6 SLC2A6 SLC36A4 SLC38A2 SLC44A2 SLC52A3 SLC5A3 SLC6A12 SLC7A11 SLCO4A1 SLIT1 SMARCE1 SMG5 SMIM10 SMIM19 SNORC SNRPD3 SNTB2 SNX27 SPAG9 SPDL1 SPEN SPRED2 SRGAP2B SRP72 SSBP2 SSH2 SSH3 SSTR1 ST13 STK4 SUCLA2 SUN2 SYN3 SYNJ2BP-COX16 TAF1D TAOK3 TBC1D32 TBCD TDRD3 TEX261 TF TFPI2 TFRC TGFBR1 TGM1 TGM2 TGOLN2 THRB TIGAR TIMMDC1 TIMP3 TINCR TMCO4 TMEFF1 TMEM107 TMEM185A TMEM191C TMEM38A TMEM63B TMEM87B TMOD1 TMOD3 TMSB4X TMTC1 TMTC3 TNFSF12-TNFSF13 TNFSF15 TNRC6B TNXB TOGARAM2 TOMM20 TOR1AIP2 TOR4A TPH1 TPST1 TPT1 TRERF1 TRIB3 TRPS1 TSC22D3 TSHR TSPAN14 TTK TUBB2A TWIST2 TXNRD1 U2SURP UBE2C UBE2F UGDH UHMK1 UQCRC2 URB2 USF3 UVSSA VCPIP1 VEPH1 VIPAS39 VIT VOPP1 VPS11 VPS13C VPS53 VWA5A WAPL WBP1 WDFY1 WDR41 WDR70 WFDC1 WIPF2 ZBTB20 ZBTB37 ZBTB38 ZC3H7B ZFAND1 ZFP36L1 ZHX1 ZKSCAN4 ZNF106 ZNF142 ZNF37A ZNF385A ZNF449 ZNF451 ZNF460 ZNF469 ZNF488 ZNF646 ZNF652 ZNF713 ZNF75D ZNF76 ZNF770

Column: 12933_2023_2102_MOESM2_ESM.xlsx-Table_S13-Unnamed_6
Genes (620): AAK1 ABCA13 ABCA4 ABCF2 ABCG1 ABHD17B ABL2 ACAD9 ACSS2 ADAT3 AFF4 AGFG2 AGO3 AHR AKAP12 AKIRIN1 AKNAD1 AKR1B1 AKR1C1 AKT1 ALDH16A1 ALDH3B1 ALDH6A1 ALKBH7 AMOTL1 AMPD2 ANKRD12 ANKRD50 ANO6 APC APOBEC3B ARHGAP18 ARHGAP31 ARHGAP6 ARID5B ARRB1 ASNS ATAD3B ATG4B ATP11C ATP1A1 ATP6V1A ATPAF1 AXDND1 BCAP29 BCL6 BIRC3 BIRC6 BMPR2 BORA BORCS8-MEF2B BST2 C11orf86 C17orf58 C1orf198 C8orf58 CA5B CABLES1 CASTOR2 CAV1 CBL CBS CCDC34 CCL2 CCL26 CCP110 CD59 CDC42BPA CDC42EP3 CDC50A CDC7 CDCA7L CDK19 CDK5RAP3 CDKN3 CDR2L CEBPA CEP19 CEP350 CFAP263 CFAP96 CHD9 CHEK2 CHML CHN2 CHPF2 CHRD CHST2 CHTF8 CITED2 CITED4 CLDN1 CLDN20 CLDN4 CLN8 CLPB CNNM3 CNNM4 COL25A1 COPZ1 COX15 CPEB2 CPT2 CREBBP CREG1 CRKL CSRP2 CSTF3 CTDNEP1 CTSC CTSD CTTNBP2NL CUZD1 CYB5R3 CYSTM1 CYTH1 DAPK1 DARS2 DBNDD2 DDX47 DDX50 DECR2 DEGS1 DEPDC1 DEPDC7 DICER1 DIXDC1 DNAI4 DNAJC25-GNG10 DNAJC6 DNAJC7 DNPH1 DOCK11 DOK1 DPH5 DPM2 DPP8 DPYSL2 DRAM1 DRC2 DRGX DSE DTD1 DUSP9 DYRK3 E2F3 EAPP ECI1 EDNRA EDNRB EEF1D EEF1G EEIG1 EGLN1 EIF3CL EIF3D EIF3E EIF3L EIF4B ELK4 ELL2 ELP2 EML3 EPHA2 EPHX1 EPS8L2 ERCC6L ESD ETV5 EVA1B FADS3 FAM107B FAM13C FAM149B1 FAM156A FAM167B FAM89B FAM8A1 FBXO27 FBXO33 FBXW5 FGF2 FGFBP1 FIGN FLVCR2 FRG2C FRMD3 FSAF1 FURIN GALNT4 GALNTL6 GAREM1 GCNT2 GJB3 GLS GNE GNPTAB GPAA1 GPER1 GPHN GPHRB GPSM1 GRAMD1B GSDME GSPT1 GSTP1 GXYLT2 H2BC12 H2BC17 H3C4 HAUS4 HBE1 HDAC5 HEATR5A HECTD1 HELB HELZ2 HERPUD1 HIBADH HIC1 HIC2 HID1 HIF1A HIP1 HIPK1 HIPK2 HIVEP2 HK1 HMG20B HMGB2 HMGCL HMGXB3 HMGXB4 HMMR HMX3 HNRNPA1 HPD HSP90B1 HSPB1 HSPH1 IDH2 IER3 IER5 IFI30 IFI6 IFITM1 IFITM2 IFITM3 IFNAR1 IGBP1 IKZF5 IMPACT IMPDH2 INMT IQANK1 ITGA1 ITGA6 ITGAV ITGB5 ITGB8 ITPKB ITPRIPL2 IZUMO4 JUP KCNE2 KCNF1 KIAA1217 KIAA1549 KIAA1586 KIAA1958 KIF20A KLF16 KLF5 KLHL9 KLLN KLRG1 KMT2A KMT2C KMT2D KNTC1 LAS1L LCN6 LCOR LDAF1 LGALS3 LGALS3BP LGR6 LHFPL2 LIMS1 LIN7C LLGL1 LONP1 LONRF1 LRP12 LRRC24 LRRC61 LURAP1L LYPD6 LYRM9 MACROD1 MAGEB17 MAGED2 MAL2 MALL MALT1 MAP2 MAP3K10 MAP4K1 MBD6 MBNL2 MDFIC MDM2 MEF2B MFHAS1 MGLL MID2 MINDY2 MKLN1 MNMIP1 MON1A MORC3 MPP7 MRPS16 MRPS6 MRRF MSH5 MT-ATP6 MT-CO1 MT-CO2 MT-CO3 MT-CYB MT-ND2 MT-ND4 MT1E MTIF2 MTMR2 MTUS2 MUTYH MXD1 MYOT MYRF MYZAP NAA16 NABP1 NACA NANOS1 NANS NBPF20 NCAM1 NCEH1 NCOA3 NDUFC2-KCTD14 NDUFV1 NECTIN1 NF2 NFAT5 NFKBIA NFYA NIBAN1 NOL9 NOMO2 NOP53 NOTCH3 NPAS2 NR2C2 NRBP2 NRM NRP2 NRXN3 NSA2 NSMF NSUN5 NTN4 OLR1 ONECUT2 OSBPL5 OSGEPL1 OTULIN PAK6 PALS1 PANK3 PAQR5 PARP8 PCDH1 PCDHB3 PCK2 PCYOX1 PDCL PDE4DIP PERM1 PFKFB2 PFKL PGAP1 PHB2 PHGDH PHYH PIK3R2 PIK3R3 PKIB PLA2R1 PLAGL2 PLD1 PLPP3 PMAIP1 PNPLA4 POC1B-GALNT4 POLD2 POLG POLR3GL POMK PPDPF PRDM1 PRH2 PRIM1 PRKAA2 PRKAG1 PROSER2 PRRG4 PRTFDC1 PRXL2A PSCA PSD4 PSEN2 PSG4 PSG5 PSMA2 PSME3IP1 PTBP3 PTEN PTGES PTGS2 PTPRB QARS1 RAB17 RAB29 RAD18 RAPH1 RARRES1 RASA3 RASSF5 RBM15 RBM48 RC3H1 RELB RGS2 RGS3 RHOBTB1 RNF169 RNF24 RPL10A RPL12 RPL13 RPL13A RPL19 RPL3 RPL4 RPL5 RPL6 RPL8 RPLP0 RPN2 RPS10 RPS6 RRAS SAMD8 SAPCD1 SDCBP SDHA SEC14L1 SERINC2 SERINC5 SFT2D2 SGSM3 SH3RF3 SHROOM3 SIDT2 SIM2 SKAP2 SKIDA1 SKIL SLC16A7 SLC20A1 SLC25A6 SLC2A6 SLC36A4 SLC38A2 SLC44A2 SLC52A3 SLC5A3 SLC6A12 SLC7A11 SLCO4A1 SLIT1 SMARCE1 SMG5 SMIM10 SMIM19 SNORC SNRPD3 SNTB2 SNX27 SPAG9 SPDL1 SPEN SPRED2 SRGAP2B SRP72 SSBP2 SSH2 SSH3 SSTR1 ST13 ST6GALNAC6 STK4 SUCLA2 SUN2 SYN3 SYNJ2BP-COX16 TAF1D TAOK3 TBC1D30 TBC1D32 TBCD TDRD3 TEX261 TF TFPI2 TFRC TGFBR1 TGM1 TGM2 TGOLN2 THRB TIGAR TIMMDC1 TIMP3 TINCR TM9SF1 TMCO4 TMEFF1 TMEM107 TMEM185A TMEM191C TMEM38A TMEM63B TMEM87B TMOD1 TMOD3 TMSB4X TMTC1 TMTC3 TNFSF12-TNFSF13 TNFSF15 TNRC6B TNXB TOGARAM2 TOMM20 TOR1AIP2 TOR4A TPH1 TPST1 TPT1 TRERF1 TRIB3 TRPS1 TSC22D3 TSHR TSPAN14 TTK TUBB2A TWIST2 TXNRD1 U2SURP UBE2C UBE2F UGDH UHMK1 UQCRC2 URB2 USF3 UVSSA VCPIP1 VEPH1 VIPAS39 VIT VOPP1 VPS11 VPS13C VPS53 VWA5A WAPL WBP1 WDFY1 WDR41 WDR70 WFDC1 WIPF2 ZBTB20 ZBTB37 ZBTB38 ZC3H7B ZFAND1 ZFP36L1 ZHX1 ZKSCAN4 ZNF106 ZNF142 ZNF37A ZNF385A ZNF449 ZNF451 ZNF460 ZNF469 ZNF488 ZNF646 ZNF652 ZNF713 ZNF75D ZNF76 ZNF770
